Paper: PMC3058859
Source: Rummagene, which extracts columns of genes from supplementary tables. Genes are given as human symbols even where the study used another organism, and not in the table's order.

Column: v1.xml-Table_II-Gene
Genes (20): ABCC6, COL3A1, CST3, ELN, FBLN5, FBN1, MMP1, MMP10, MMP12, MMP13, MMP2, MMP3, MMP9, SERPINA1, SERPINE1, SPP1, TIMP1, TIMP2, TIMP3, XYLT1

Column: v1.xml-Table_III-Gene
Genes (31): ABO, ACE, AGT, AGTR1, AHCY, APOB, APOE, BDKRB2, BHMT, BHMT2, CBS, CETP, ENOSF1, F2, F5, FOLH1, HP, KEL, MTHFD1, MTHFR, MTR, MTRR, NNMT, NOS3, PON1, PON2, PTGS2, SHMT1, SLC19A1, TCN2, TYMS
